Paper: PMC2263127 (part 4 of 9)
Source: Rummagene, which extracts columns of genes from supplementary tables. Genes are given as human symbols even where the study used another organism, and not in the table's order.

Column: pone.0001816.s002.xls-Terms_with_Genes_MEK_up-Title; pone.0001816.s001.xls-MEK_up_Creighton-Symbol
Genes (1152): AAMDC, ABCB8, ABCC1, ABCC3, ABCG1, ABHD11, ABHD4, ABHD6, ACACA, ACADS, ACHE, ACOT7, ACSL1, ACSL3, ACTB, ACTN1, ACTN4, ADAM15, ADAP1, ADD1, ADD3, ADGRB2, ADGRL2, ADISSP, ADM, ADRA2C, AGAP1, AGFG2, AGO2, AGPAT1, AGPAT2, AHNAK, AHR, AIP, AK1, AKAP1, AKAP13, AKR1B10, AKR1C1, AKR1C2, AKR1C3, AKT1, AKT2, ALAS1, ALDH1A3, ALDH2, ALDH3A1, ALDH3A2, ALDH3B1, ALDH6A1, ALDOA, ALG12, ALOXE3, AMOTL2, ANGPTL4, ANOS1, ANXA11, ANXA5, AP1B1, AP1S2, AP2A2, AP3D1, AP4M1, APEX2, APLP2, APOBEC3B, APOD, AQP3, AREL1, ARF3, ARF5, ARHGAP1, ARHGAP32, ARHGAP35, ARHGDIB, ARHGEF16, ARL4C, ARPC1A, ARPC1B, ARRB1, ARSB, ARSD, ASAP1, ASB6, ASF1B, ASIC1, ASL, ASPH, ATAD3A, ATG16L1, ATMIN, ATN1, ATP11A, ATP1B1, ATP2A2, ATP2A3, ATP2B4, ATP5MJ, ATP6V0A1, ATP6V0C, ATP6V0E2, ATP6V1B1, ATP6V1D, ATXN1, ATXN2L, ATXN7L1, AXIN1, B3GAT3, B3GNT3, B4GALT4, BACE2, BANF1, BAZ1B, BAZ2A, BBLN, BBOF1, BCAM, BCAS1, BCAS3, BCL2L1, BCL3, BCL7B, BDNF, BET1L, BHLHE41, BIN1, BMAL1, BMAL2, BMP1, BMP2K, BMP7, BMPR1B, BRAF, BRD2, BRD4, BRD9, BRINP2, BRMS1, BTBD2, BTG3, C11orf24, C1GALT1, C1QL1, C2CD2, C5, CA5B, CACFD1, CACNA1H, CACNG4, CADM1, CADPS2, CALM3, CALR, CALU, CAMK2G, CAP1, CAPN1, CAPN15, CAPN2, CAPN5, CAPN9, CAPZB, CARD14, CARS1, CASD1, CASP3, CAST, CAV1, CAV2, CAVIN1, CBX4, CBX5, CC2D1A, CCDC85B, CCND1, CCND3, CD151, CD63, CD81, CD9, CDC14B, CDC25B, CDC42BPA, CDC42BPB, CDCA4, CDK10, CDK16, CDK2, CDK2AP2, CDK9, CDKN2D, CDKN3, CDT1, CDYL, CEACAM5, CEACAM6, CEBPA, CEMIP, CENPB, CEP85, CFL1, CHAC1, CHFR, CHKA, CHMP1A, CIZ1, CKAP4, CKLF, CLCA2, CLCF1, CLDN1, CLDN4, CLDN9, CLIP2, CLMN, CLN3, CLPTM1, CLTA, CLTB, CNN2, COBLL1, COCH, COG5, COL3A1, COL5A2, COL9A2, COPS7B, CORO1A, CORO1B, CORO7, COX8A, CPSF4, CRABP1, CRAT, CREB3L1, CREB3L2, CRISPLD2, CRLF1, CST3, CTF1, CTNNA1, CTNNBIP1, CTNND1, CUL5, CUX1, CXADR, CXCL8, CXCR4, CYB561, CYBRD1, CYP1A1, CYP1B1, CYTH2, DAG1, DARS1, DBN1, DBNDD2, DCAF8, DCTD, DCTN2, DDA1, DDOST, DDX18, DEAF1, DEDD, DGKD, DGKQ, DHCR7, DHPS, DHRS7, DIABLO, DIAPH1, DIO2, DLG3, DLGAP4, DMPK, DNAJC1, DNAJC3, DNM2, DNMT3A, DOCK9, DOHH, DOLK, DOLPP1, DRG2, DSC2, DSTN, DTNA, DUSP1, DUSP10, DUSP22, DUSP3, DUSP6, DUSP7, E2F4, EEF1G, EFHD2, EGFR, EGLN3, EHBP1L1, EHD1, EHD2, EHMT1, EIF2AK2, EIF2B2, EIF2S1, EIF4EBP1, EIF4EBP2, EIF4H, EIF5, ELAVL1, ELF3, ELF4, ELL2, EMC1, EMID1, EMP1, ENC1, ENO2, ENPP1, ENTPD6, EPAS1, EPB41L4A, EPHA1, EPHA2, EPHA7, EPHB3, EPHB4, EPHX1, EPN1, EPS8L1, EPS8L2, ERBB4, ERG28, ERO1A, ESRRA, ETF1, ETV4, EVPL, EXOC7, EXPH5, EXT2, EZR, F11R, F2RL1, F3, FAAH, FADS1, FADS2, FAF1, FAM13A, FAM50A, FANCA, FARP1, FASN, FBN1, FBN2, FBXL12, FBXL8, FDX1, FEN1, FERMT2, FGB, FGF13, FGFR1, FGFR3, FHL1, FHL2, FHOD1, FKBP1A, FKBP2, FKBP8, FKRP, FLII, FLNA, FLOT1, FLRT3, FLVCR2, FMNL1, FN1, FNDC3B, FNTB, FOSL2, FOXA1, FOXC1, FOXM1, FTH1, FXR2, FXYD3, FZD5, FZR1, GAA, GABBR2, GADD45A, GAL, GALNT10, GAPDH, GATA2, GCAT, GCLC, GDF15, GGCX, GIPC1, GIT1, GLDC, GLRX5, GLUD1, GLUD2, GM2A, GNA11, GNA14, GNB1, GNB2, GNE, GNGT1, GOLGA2, GOSR2, GPATCH2L, GPC1, GPC4, GPM6A, GPR107, GPRC5A, GPX2, GRIN2D, GRINA, GRK2, GSN, GTF3C4, GTSE1, GUCY1B1, GYG2, H2AX, HABP4, HARS1, HCN2, HDAC7, HES1, HHIPL2, HIGD1A, HIP1, HIP1R, HIPK2, HK1, HLA-A, HLA-B, HLA-C, HLA-E, HLA-G, HMGB1, HMOX2, HOXB2, HPCAL1, HR, HRAS, HS3ST1, HSD17B12, HSPG2, HTRA1, HYOU1, ICMT, ICOSLG, ID1, IDI1, IDS, IDUA, IFRD1, IFT27, IGF2BP2, IGF2R, IGFBP4, IKBKG, IL13RA1, IL4R, IL6ST, ILRUN, INAVA, INF2, INHBB, INPP4A, INTS11, INTS5, IRAK1, IRF3, ITGA3, ITGB4, ITM2C, ITPR3, JRK, JUNB, JUND, KAT6A, KCNF1, KCNN4, KCTD13, KCTD20, KCTD5, KDELR2, KDELR3, KDM2A, KDM5C, KIAA0319, KIAA0930, KLC1, KLC2, KLF3, KLF4, KLF5, KMT2A, KPNA4, KRAS, KRT4, KRT7, KRT86, LAD1, LAMA5, LAMC1, LAMC2, LARP6, LCOR, LDLR, LEF1, LGALS1, LGALS3BP, LHFPL6, LIF, LIG4, LIMS1, LIPA, LMBRD1, LMNA, LMO7, LMTK2, LONRF3, LOXL1, LPAR2, LPCAT3, LPP, LRP10, LRP3, LRP5, LRP8, LRRC8E, LSR, LSS, LTBR, LY6E, LYN, LYPLA2, LYST, MACROH2A1, MADD, MAFF, MAFG, MALL, MAN1A1, MAP2K2, MAP2K3, MAP3K9, MAP4, MAPK11, MAPK12, MAPK14, MAPK1IP1L, MAPK3, MAPKAPK2, MAPRE3, MARK1, MARK2, MAST2, MBD2, MBNL3, MBOAT7, MCM3, MCM4, MCM7, MDFIC, MDH2, MDK, ME1, MEAK7, MECP2, MED9, MEF2C, MEOX1, MFHAS1, MFN2, MGAT4B, MGLL, MICA, MICAL2, MID1IP1, MID2, MLEC, MLH3, MMP1, MMP24, MNX1, MPZL2, MRPL11, MRPL2, MRPL57, MRTFA, MSRB1, MT2A, MTA1, MTCH1, MTERF1, MTMR2, MUC1, MUC3B, MUC5AC, MUC6, MUC7, MVB12B, MVD, MVP, MYH14, MYH9, MYL6, MYO10, MYO18A, MYO1E, MYOF, NAMPT, NAPA, NASP, NBL1, NCBP1, NCLN, NCOR2, NCS1, NDRG1, NDST1, NDUFS8, NECTIN1, NEDD9, NEO1, NEU1, NF2, NFIC, NFKB2, NFKBIB, NFRKB, NHERF2, NIBAN1, NME4, NOL6, NOMO1, NPAS2, NPC2, NPR2, NPRL3, NQO1, NR1H3, NR2F6, NRBP1, NRGN, NRP1, NSD2, NSMF, NSUN5, NUCB1, NUDC, NUDT3, NUP160, NUP42, NUP50, NUP62, OCRL, OPN3, OPTN, ORMDL2, OSGIN1, OSMR, OTUB1, P2RX2, P4HB, PA2G4, PABPN1, PACS1, PACSIN3, PAFAH1B1, PALLD, PALM, PAM, PAPSS2, PARM1, PARP12, PBX3, PCDH1, PCDH17, PCDHGC3, PCGF2, PCGF3, PCNX1, PCSK1N, PCSK7, PCYT2, PDE4D, PDE9A, PDGFB, PDK4, PDLIM5, PDLIM7, PDP1, PDXK, PEA15, PEG10, PEPD, PEX10, PEX14, PGAP6, PGD, PGF, PHF1, PHLDA1, PHLDA3, PHTF2, PI4K2A, PICALM, PIK3C2B, PIM1, PINK1, PIP4K2C, PIP5K1B, PITPNA, PITPNM1, PITX1, PKIA, PKM, PKP3, PLAGL2, PLAU, PLCB1, PLCB2, PLCB3, PLD1, PLEC, PLEKHG3, PLEKHJ1, PLEKHM2, PLK3, PLLP, PLOD3, PLPP1, PLSCR3, PLXNB2, PLXND1, PMEPA1, PNPLA2, PODXL, POLA2, POLDIP3, POLE, POLG, POLR1F, POLR2G, POLR2L, POM121, POR, PPARG, PPDPF, PPFIA1, PPIF, PPL, PPM1G, PPP1CA, PPP1R13B, PPP1R14B, PPP2R5A, PPP2R5B, PPP2R5C, PPP3CA, PPP5C, PPP6R2, PRDM2, PRKCA, PRKCH, PRKD1, PRKD2, PRKRIP1, PRODH, PRPS1, PRRC2A, PRRC2B, PRSS22, PRSS8, PSCA, PSKH1, PSMC2, PSMD1, PSMD13, PSME3, PTBP1, PTCD1, PTDSS2, PTGER4, PTGES, PTGES2, PTK7, PTOV1, PTPA, PTPN1, PTPRF, PTPRJ, PTPRN2, PTPRU, PXDC1, PXDN, PXMP2, PYGB, PYGL, QKI, QSOX1, R3HDM4, RAB11B, RAB1B, RAB23, RABIF, RAD23A, RAD51D, RAD54L2, RAD9A, RAI14, RAI2, RALB, RALGPS1, RANBP9, RAP1GDS1, RAP2B, RAPGEF1, RAPGEF2, RAPGEF5, RASSF7, RBM14, RBM4, RBMS1, RCC1L, RCE1, RDX, RELA, RELB, RER1, REXO4, RGS12, RGS16, RGS20, RGS6, RHCG, RHOBTB2, RHOG, RHOQ, RHOT2, RIPOR1, RIPPLY3, RNASEH2A, RNASET2, RND3, RNF126, RNF19B, RPH3AL, RPL30, RPS6KA1, RPS6KA4, RRBP1, RRP1, RRP8, RRP9, RTL8C, RTN3, RTN4, RUBCN, RUFY3, RUNX1, RUNX1T1, RXRA, RXRB, S100A2, S100A6, S100P, SACK1E, SAMD4A, SBF1, SBNO2, SCAMP4, SCAMP5, SCCPDH, SCD, SCLY, SCRN1, SDC1, SDC3, SDF4, SEC14L1, SEC61A2, SEMA4A, SENP3, SERPINB5, SERPINH1, SETBP1, SF1, SF3A2, SFN, SGCE, SGPP1, SH2D3A, SH3BGRL3, SH3BP2, SH3GL1, SH3GLB2, SHANK2, SHB, SIGIRR, SIRAL2, SIRT5, SIVA1, SIX2, SKI, SKP1, SLC12A2, SLC12A4, SLC12A7, SLC12A9, SLC16A3, SLC16A7, SLC19A1, SLC1A1, SLC1A5, SLC22A4, SLC25A1, SLC25A11, SLC25A40, SLC2A10, SLC2A6, SLC35C1, SLC37A1, SLC4A4, SLC52A2, SLC6A6, SLC6A8, SLC6A9, SLC7A1, SLC7A11, SLC9A1, SLC9A6, SLCO4A1, SLIRP, SMAD3, SMARCD1, SMCO4, SMG7, SMTN, SMURF1, SMYD3, SNF8, SNN, SNTB2, SNX15, SORBS3, SOS2, SOX4, SP1, SPAG4, SPAG9, SPATS2L, SPHK1, SPRED2, SPRY4, SPTAN1, SPTLC2, SQSTM1, SRCAP, SREBF2, SRPK1, SRPX2, SSRP1, ST14, ST3GAL1, ST3GAL4, ST3GAL5, ST6GALNAC2, STIP1, STK10, STK24, STK38, STRN4, STX12, STYXL1, SUPT6H, SYDE1, SZRD1, TAF10, TAF1C, TAF6, TAGLN, TALDO1, TAPBP, TAPBPL, TBC1D10B, TBC1D22B, TBC1D8, TBL2, TBL3, TBX2, TBX3, TCOF1, TCTA, TEAD1, TEAD3, TERF2, TES, TEX261, TFAP2A, TFPI2, TGFA, TGFB1I1, TGFBI, THEM6, TIMELESS, TIMM17A, TIMP1, TIMP2, TLE2, TLE5, TM7SF2, TM9SF4, TMBIM1, TMC6, TMEM132A, TMEM222, TMEM243, TMEM259, TMEM40, TMEM63A, TMPRSS2, TMPRSS4, TNFAIP1, TNFAIP2, TNFRSF12A, TNFRSF1A, TNFRSF21, TNFSF15, TNFSF9, TNIP2, TNPO1, TNS3, TOLLIP, TOMM40, TOR1A, TP53, TP53I11, TPM4, TPP1, TRAF2, TRAF3, TRAK1, TRAM1, TRAM2, TREX2, TRIM29, TRIM3, TRIM34, TRIO, TRMT2B, TRMT61A, TSC22D4, TSKU, TSPAN1, TSPAN14, TSPAN4, TSPAN6, TTC9, TUBA1B, TUBA1C, TUBB, TUBB2A, TUBB3, TUBB4B, TXNDC5, TXNL4A, TXNRD1, TYRP1, UBE2A, UBN1, UBTD1, UCP2, UGDH, UGT1A10, UNC5B, UNC93B1, UPF1, UPK2, UPK3A, UPK3B, UPP1, USP33, UTRN, UVRAG, UXS1, VAC14, VAMP2, VAMP3, VAPB, VARS1, VASP, VAV2, VAX2, VCAN, VEGFA, VEGFB, VGLL1, VPS37B, VPS4A, VTI1B, VWA1, WAC, WASF2, WDR1, WEE1, WIZ, WNT11, WNT4, WNT7B, XRCC3, YBX2, YIF1A, YWHAZ, ZC3H12A, ZC3HAV1, ZCCHC14, ZDHHC18, ZDHHC3, ZER1, ZFAND3, ZFP36, ZFP36L1, ZFP36L2, ZFPL1, ZFYVE21, ZMYND8, ZNF185, ZNF222, ZNF236, ZNF282, ZNF35, ZNF365, ZNF460, ZNF549, ZNF592, ZNRD2, ZYX

Column: pone.0001816.s002.xls-Terms_with_Genes_EGFR_up-Title; pone.0001816.s001.xls-EGFR_up_Creighton-Symbol; pone.0001816.s003.xls-EGFR_up_Creighton-Symbol
Genes (679): A2M, ABCC1, ABITRAM, ACACA, ACBD3, ACTN1, ACVR1, ADAM17, ADAP2, ADM, ADORA2A, AFF1, AFG2B, AGO2, AIMP1, AIMP2, AKAP13, ALAS1, ALOXE3, AMPD2, ANGPTL4, ANGPTL6, AP3B1, APOBEC3B, APOL2, APOL6, ARAP2, ARCN1, AREG, ARID3B, ARID5B, ARPC5L, ARSB, ARTN, ASNS, ASPH, ASTN1, ATF3, ATP6V0A2, ATXN1, B2M, B3GNT3, B4GALT3, BATF, BAZ1A, BCL3, BLVRB, BMP6, BST2, BYSL, BZW1, C11orf24, C1GALT1, C1S, C5, C5AR1, CADPS2, CAPN2, CASP4, CASP7, CASP8, CBR3, CCDC68, CCDC85B, CCL2, CCL22, CCN1, CD58, CD59, CD63, CDC14B, CDC50B, CDH3, CDK18, CDR2, CEACAM1, CEBPG, CEMIP, CEMIP2, CFB, CFLAR, CHAC1, CHMP2B, CLCA2, CLCF1, CLDN1, CLU, CNIH1, CNN2, COBLL1, COL13A1, COL5A2, CORO1C, CRABP1, CRAT, CRIM1, CRISPLD2, CRLF3, CSF1, CSGALNACT1, CSNK1A1, CSNK1D, CSRNP2, CSRP1, CTNNAL1, CX3CL1, CXADR, CXCL10, CXCL11, CYP1B1, CYP27B1, CYP7A1, DDIT4, DDX18, DDX47, DESI1, DESI2, DIABLO, DIAPH1, DMP1, DNAJA3, DNAJB9, DNAJC1, DNAJC3, DNMBP, DNTTIP2, DOCK3, DR1, DRC9, DSTN, DTNA, DUSP3, DUSP4, DUSP5, DUSP6, E2F4, E2F5, EDEM1, EGFR, EGLN3, EGR1, EHBP1L1, EHD4, EIF2AK1, EIF2AK2, EIF2S1, EIF3H, EIF3J, ELF4, ELK3, ELK4, ELL2, EMP1, ENC1, ENPP1, ENTPD6, EPAS1, EPB41L3, EPHA1, EPHA2, EPHB6, ERAP1, ERCC1, ERO1A, ERP44, ETHE1, ETS2, ETV6, EXT1, EXT2, EZR, F2R, F2RL1, F3, FADS1, FADS3, FAM114A2, FARSA, FAS, FBXO31, FERMT2, FERRY3, FEZ1, FEZ2, FGA, FGB, FGFR3, FGG, FHL2, FHOD1, FJX1, FKBP14, FLII, FN1, FNBP1, FNDC3A, FNDC3B, FYCO1, FZD5, GAB1, GAB2, GABBR2, GABPB2, GADD45A, GADD45B, GADD45G, GAL, GALNT3, GBP1, GBP2, GCNT1, GEM, GFOD1, GFPT1, GFUS, GJA1, GLRX, GLRX3, GNA12, GNAT1, GORASP2, GOT1, GRAMD2B, GRPEL1, GTF2B, GTF3C4, GTPBP2, GYG1, HABP4, HBEGF, HCCS, HEG1, HERC4, HERC6, HIF1A, HIVEP2, HK2, HLA-B, HLA-C, HLA-E, HLA-F, HLA-G, HMCES, HMGCR, HMGN4, HNRNPD, HOMER1, HPCAL1, HPN, HRH4, HSD17B2, HSD17B7, HSPA4, HSPA5, HYOU1, ICAM1, ICOSLG, IDO1, IDS, IER2, IER3, IER5, IFI27, IFI35, IFI44, IFIH1, IFIT1, IFIT2, IFIT3, IFIT5, IFITM1, IFITM2, IFITM3, IFRD1, IGF2BP2, IL10RB, IL13RA1, IL15RA, IL4R, IL6, IL6ST, INHBA, IRF1, IRF7, IRF9, IRX4, ISG15, ISG20, ITGA3, ITGA6, ITGAV, ITGB1, ITGB6, ITPKC, JMJD6, JUN, JUNB, KARS1, KCTD5, KDELR3, KDM6B, KDSR, KIAA0040, KIAA0408, KIAA0513, KIAA0930, KLF2, KLF4, KLF6, KPNA3, KPNA4, KRT86, KTN1, LAD1, LAMC2, LAMP3, LBP, LDLR, LGALS1, LGALS3BP, LHFPL2, LHFPL6, LIF, LIG4, LIPA, LIPT1, LMCD1, LMO7, LOXL2, LPAR6, LPIN1, LPP, LRIF1, LRP10, LRRC59, LYN, MAFF, MAFG, MALL, MAN1A2, MANF, MAOA, MAP2K3, MAP2K4, MAP3K14, MAP3K5, MAP3K9, MAPK6, MAPKAPK2, MBNL2, MCL1, ME1, MED27, MGLL, MICAL2, MID2, MINPP1, MLLT3, MLX, MMP1, MMP10, MPHOSPH6, MPV17, MPZL2, MR1, MREG, MRPS22, MSRB1, MST1R, MSX1, MT1F, MT1G, MT1H, MT1X, MT2A, MTARC1, MTHFD2, MTMR11, MTRR, MUC7, MUL1, MVP, MX2, MYC, MYD88, MYDGF, MYH9, MYO1E, N4BP1, NAMPT, NCF4, NCK1, NDUFA9, NECTIN3, NF2, NFE2L3, NFIL3, NFKB1, NFKB2, NFKBIB, NIP7, NKX3-1, NLE1, NMI, NPAS1, NPC1, NR6A1, NRP1, NSUN3, NXF1, NXT1, OAS1, OAS2, OAS3, OASL, ODC1, OPTN, OSBPL8, OSGIN1, P2RY6, PALLD, PANX1, PAPSS2, PARD3, PARP12, PARVB, PAWR, PCDHGC3, PCGF1, PCK2, PDE4B, PDE9A, PDGFB, PDIA5, PDLIM5, PELO, PGM3, PHC2, PHF11, PHLDA1, PI4KB, PIGF, PIP4K2C, PIP5K1B, PITPNB, PJA1, PLAC1, PLAUR, PLCB1, PLD1, PLEK2, PLEKHA4, PLGRKT, PLOD2, PLSCR1, PMAIP1, PML, POLD4, POLR2J2, POLR3C, POLR3D, POMP, PPFIA1, PPME1, PPP1R11, PPP1R15A, PPP2R5B, PPP3CA, PPP3R1, PRKAB1, PRKCA, PRKCH, PRKD2, PRMT5, PRNP, PRR3, PSMA1, PSMB10, PSMB9, PSMC3IP, PSMD14, PSMD7, PSME2, PTGER3, PTGES, PTGS1, PTP4A3, PTPN12, PTPN3, PTPRE, PUF60, RAB20, RAB27A, RAB3GAP1, RAB5A, RAB9A, RALB, RAPGEF5, RBCK1, RBMS1, RCAN1, RFK, RGPD5, RGS14, RGS16, RHOG, RHOQ, RIGI, RING1, RIPK4, RND1, RND3, RNF19A, RNF41, RPH3AL, RPS6KA3, RRAS2, RRP12, RRP15, RRP9, RSAD2, RTN3, RTN4, RTP4, RUBCNL, RXYLT1, S100A2, S100A8, S100A9, S100P, SAMD4A, SAT1, SCCPDH, SCFD1, SCLY, SCO2, SEC14L2, SEC23B, SEC61A1, SENP5, SERPINA3, SERPINB8, SERPINH1, SFN, SH3GL1, SH3TC1, SHB, SINHCAF, SIRAL2, SLC12A7, SLC16A1, SLC23A2, SLC25A28, SLC25A32, SLC2A6, SLC39A4, SLC4A7, SLC6A6, SLC7A1, SLC7A11, SLCO2A1, SMAD3, SMARCD1, SMCO4, SMTN, SMURF1, SNX6, SOCS2, SOCS3, SOWAHC, SP100, SP110, SPAG4, SPAG9, SPATS2L, SPCS2, SPHK1, SPIDR, SPRY4, SPTLC2, SPTSSA, SQOR, SRCAP, SRP19, ST3GAL1, STAT1, STAT3, STBD1, STK24, STK38L, STX12, SUSD6, TAF1A, TAP1, TBC1D8, TCAP, TCF7L2, TCIM, TCP11, TFG, TFPI2, TGM2, TGS1, THADA, THAP12, THBD, TIMP1, TM4SF1, TMEM126B, TMEM40, TMEM45A, TMPRSS2, TMX4, TNFAIP1, TNFAIP8, TNFRSF11B, TNFRSF1A, TNFRSF21, TNIP2, TOMM34, TOR1AIP1, TOR1B, TPST1, TPST2, TRAFD1, TRIB1, TRIB2, TRIB3, TRIM14, TRIM21, TRIM22, TRIM5, TRIO, TSC22D1, TTC17, TUBA1C, TUBB2A, TUBB3, TUBB4B, TUBD1, TXNDC9, UBD, UBE2D3, UBE2L6, UBTD1, UCHL3, UCHL5, UGDH, UGT1A10, UNKL, USP15, USP18, VASP, VAV1, VAV3, VCL, VEGFA, VGF, VPS9D1, WARS1, WDR1, WDR77, WNT5A, WNT7B, WWTR1, YBX3, YIF1A, YIPF6, ZBTB18, ZC3H12A, ZFAND1, ZFAND5, ZFP36, ZNF157, ZNF236, ZNF267, ZNF281, ZNHIT6, ZYX

Column: pone.0001816.s002.xls-Terms_with_Genes_Raf_up-Title; pone.0001816.s001.xls-Raf1_up_Creighton-Symbol
Genes (575): AAK1, AAMDC, ABCA1, ABCD1, ABCD3, ABCG2, ABHD6, ACBD4, ACOT11, ACOXL, ACSL1, ACSL4, ACTN1, ACYP1, ADD3, ADGRB2, ADM, AGPAT2, AHNAK, AK2, AKAP13, ALAS1, ALDH7A1, ALPP, ANGPTL4, ANGPTL6, ANKMY2, ANKRD28, ANKRD36B, ANKRD6, ANP32E, ANXA1, ANXA4, AP1S2, AP3B2, AP3S1, AP3S2, APH1B, APOBEC3B, APOL2, APP, ARHGAP26, ARHGAP32, ARHGAP4, ARHGEF2, ARHGEF3, ARL4A, ARPC2, ASAH1, ATF3, ATOX1, ATP1B3, ATP2B4, ATXN7, AZIN1, B2M, B3GNT3, B4GALT4, BCKDHB, BEST1, BHLHE41, BLNK, BPGM, BPHL, BRF1, BST2, BTN3A3, BZW2, C1GALT1, CAB39, CABYR, CACNB3, CADM1, CAPN1, CAPN2, CAPN6, CAPRIN2, CASP8, CAST, CAVIN1, CBR3, CCDC90B, CCND3, CCR1, CD44, CD59, CD63, CDC123, CDC16, CDC23, CDC42EP3, CDK18, CDK2, CDK2AP2, CDKN2C, CDKN2D, CDR2, CDS1, CENPA, CENPU, CERK, CGA, CHKA, CHST6, CIB1, CIZ1, CLCF1, CLDN1, CLDN4, CLIC4, CLIP2, CNTNAP2, COL16A1, COL4A3, COL5A1, COPB1, CORO2A, CREB3L2, CREBZF, CRIM1, CRISPLD2, CRTAP, CRTC3, CSGALNACT1, CSTB, CTDSPL, CTNNA1, CTPS1, CTSH, CYB5R1, CYRIA, DBNDD2, DCLRE1C, DCTD, DDB2, DDX42, DECR1, DECR2, DHDDS, DHRS1, DHRS2, DIAPH1, DIAPH2, DMWD, DNAJB4, DNAJB9, DNAJC1, DNMBP, DONSON, DSG2, DST, DUT, DYSF, E2F4, ECHDC3, EFCAB14, EFNA1, EGFR, EHBP1L1, EHD1, EIF2AK2, EIF3K, ELF4, ELL2, ENC1, ENPEP, EPAS1, EPHA2, EPS8, ERAP1, ERCC1, EXO1, F12, FABP5, FADS1, FADS3, FAF1, FAM13A, FAM3C, FAM50A, FBXW2, FCHSD2, FEZ2, FGF1, FGF18, FHL1, FHL2, FKBP14, FKBP2, FLOT1, FMNL1, FN1, FNDC3B, FOXJ2, FOXN3, FRMD4A, FSD1, FYN, FZD5, GABBR2, GADD45A, GALNT1, GAREM1, GART, GATA2, GBP1, GCHFR, GLDC, GLRX, GM2A, GMNN, GNAI1, GNAL, GNE, GPR162, GPRC5B, GRAMD2B, GRB10, GRK6, GTF2B, H3-3B, HACD1, HADH, HBEGF, HEG1, HERC5, HERC6, HEXIM1, HINT1, HLA-B, HLA-C, HLA-E, HLA-G, HMGN4, HOMER3, HOXA5, HPGD, HSD17B4, HSD3B1, HSDL2, HSPA14, HSPBAP1, HTATIP2, HTR1D, ID3, IDH1, IFI6, IFIH1, IFIT1, IFIT5, IFITM3, IGFBP3, IL10RB, IL1RAP, IL4R, ILRUN, IMPA2, INPP4A, INPP5E, IQGAP1, IRF1, IRF9, ISG15, ITGA3, ITGA6, ITGB1, ITGB4, ITGB5, JADE2, JAM2, JRKL, KANK2, KAT2B, KATNBL1, KCNN4, KCTD12, KHDRBS3, KIF20A, KIF24, KIF3C, KIF5B, KLF6, L1CAM, LAIR2, LAMC1, LAMP1, LARP4B, LDHB, LDLRAP1, LEPR, LGALS1, LIMA1, LIMS1, LIPA, LMNA, LRP5, LRRFIP2, LSM4, LSS, MAFF, MALT1, MAN1A1, MAN1C1, MAP4K4, MAPRE2, MBD2, MBNL2, MBOAT7, MCM10, ME1, MED13, MGST3, MICAL2, MNX1, MORC4, MPHOSPH8, MPPE1, MPRIP, MPZL2, MSRB2, MSX2, MTARC1, MTMR11, MTMR2, MUC3B, MUTYH, MVP, MYCL, NAGK, NAV2, NCOA1, NEDD4, NFATC2IP, NFE2L3, NFIC, NGB, NGF, NMI, NMNAT2, NMU, NOTCH2, NOX1, NPEPL1, NPL, NQO1, NR4A3, NTAN1, NUAK2, NUP42, OAS1, OAS3, ODC1, OPN3, OPTN, OSBPL1A, OXCT1, P3H2, PAK1, PANK2, PARD3, PARP12, PARP4, PARP6, PARVA, PCDH1, PCK2, PCLO, PCNA, PDIA5, PEA15, PEG10, PEPD, PER3, PFKM, PGRMC1, PHGDH, PHYH, PIK3C2B, PITPNA, PKD2, PLAAT3, PLCL2, PLEKHA6, PLOD3, PLPP3, PLSCR1, PMEL, PML, POLG, PPARG, PPL, PPME1, PPP1R12B, PPP2R2B, PPP2R5C, PRKCH, PRKCSH, PRKD1, PRMT2, PRPH, PRPS1, PSMA1, PSMB10, PSMB9, PSMC3IP, PSME1, PSME2, PTER, PTGER4, PTPN4, PTTG1, PTTG1IP, PXDC1, PXMP2, PYGL, QPCT, RAB27A, RAB6A, RABGEF1, RABIF, RACGAP1, RAD23A, RAD54L, RAP1GAP2, RASA1, RASL11B, RAVER2, RBFOX2, RBMS1, RBMX2, RELB, RGS2, RGS5, RHEB, RHOBTB1, RHOF, RIGI, RIOX2, RNF128, RNF144A, RNF8, RNPEPL1, RPS6KA6, RRAS2, RRM2, RSAD2, RSU1, RTN3, RTN4, S100A10, S100A11, S100A6, S100A8, S100A9, S100P, SAC3D1, SAFB, SAT1, SBF1, SCAPER, SCG2, SCRN1, SEC14L1, SEC22B, SEPHS1, SERPINB1, SERPINB6, SERPINI1, SFN, SGCE, SH2D3A, SIGLEC8, SIN3B, SKAP2, SLC16A4, SLC1A3, SLC22A4, SLC22A6, SLC23A2, SLC2A6, SLC31A2, SLC36A1, SLC6A9, SLC7A6, SLC9A1, SMCO4, SMYD2, SOCS2, SON, SP100, SPATS2L, SPIDR, SPRR3, SQOR, SQSTM1, SRPK1, SRSF4, SSPN, SSTR3, ST3GAL4, ST6GALNAC2, STAM, STBD1, STIL, STK17B, STK3, STS, STX2, STYXL1, SUGP2, SVIL, SWAP70, SYNE2, TAP1, TAP2, TAPBP, TAPBPL, TBC1D2, TBC1D2B, TBC1D8, TCF15, TCIM, TCP11L1, TES, TFPI2, TGFA, TLE2, TLE5, TMEM131L, TMEM243, TMEM80, TMOD2, TNFAIP1, TNFAIP8, TNFRSF21, TNNT1, TRADD, TRAPPC4, TRIM14, TRIM34, TRIT1, TRMU, TRNAU1AP, TRPV6, TSC22D1, TSPAN12, TTC9, TTLL7, TUBB2A, TUFT1, UBAP2, UBE2A, UBE2L6, UBE4A, UGP2, UGT8, UPF2, UPK3B, UPP1, VEGFA, VGLL1, VPS11, VPS26C, WLS, WSB1, WWC1, YME1L1, ZBTB38, ZC3HAV1, ZFP36, ZNF117, ZNF248, ZNF331, ZNF43, ZNF443

Column: pone.0001816.s002.xls-Terms_with_Genes_Mapk_up-Title; pone.0001816.s001.xls-MAPK_up_Creighton-Symbol
Genes (119): ABCC3, ACTN1, ADM, ANGPTL4, APOBEC3B, ARHGEF1, ARPC1B, ARSB, ASPH, B3GNT3, C11orf24, C5, CADPS2, CAPN2, CAST, CD63, CDK2AP2, CHAC1, CLCF1, CLIP2, CSGALNACT1, DBNDD2, DIAPH1, DNMBP, E2F4, EHBP1L1, ELF3, ELF4, ELL2, ENC1, EPAS1, EPHA2, EPS8L2, ESRRA, ETV4, ETV5, FADS1, FADS3, FHOD1, FKBP1A, FKBP2, FOSL2, FTH1, GABBR2, GADD45A, GNAI2, GRAMD2B, HABP4, HLA-B, HLA-C, HLA-E, HLA-F, HLA-G, IFITM3, IFNAR2, IRF1, ITGA3, JUNB, LGALS1, LGALS3BP, LIPA, LMNA, MAFF, MPZL2, MVP, MYO18A, NPAS2, NQO1, NUP42, OPTN, PAFAH1B1, PARD3, PARP12, PDE9A, PDGFA, PIP4K2C, PLD1, PLSCR1, PPME1, PPP2R5B, PRKCA, PRKCH, PRSS22, PTK2B, PXMP2, PYGL, RBMS1, RELB, RHOG, RIPOR1, S100P, SAT1, SBF1, SCCPDH, SFN, SLC22A4, SLC2A6, SLC36A1, SMCO4, SMURF1, SP100, SPATS2L, SPRY4, SRCAP, STYXL1, TAPBP, TAPBPL, TBC1D2B, TBC1D8, TNFAIP1, TNFRSF21, TRIM34, TRIM5, TUBB2A, UPK3B, VEGFA, ZC3HAV1, ZFP36, ZFP36L1

Column: pone.0001816.s002.xls-Terms_with_Genes_CCND1_up-Title; pone.0001816.s001.xls-cyclinD1_up_Lamb-Symbol; pone.0001816.s003.xls-cyclinD1_up_Lamb-Symbol
Genes (202): ACO2, ACTN1, ADRM1, AKAP1, ALDH1B1, ALG3, AMD1, AMPD2, ANXA2, ANXA5, AREG, ARF5, ATP1B1, ATP2A3, ATP2B1, ATP5F1D, ATP5PB, BLTP2, BMP7, BOP1, CA9, CCDC85B, CCNH, CCT2, CCT7, CD58, CDC37, CLIC1, CTPS1, CYB5A, DAP3, DGKZ, DHCR24, DNAJA1, DNAJB1, DNTT, DVL1, EBNA1BP2, EEF1A2, EIF3B, EIF4G3, EIF5, EMG1, ESRRA, ETF1, EWSR1, EXOSC2, FAM50A, FBN2, FH, FKBP1A, FKBP5, FLNA, FN1, FOXM1, FOXO1, FXR1, G3BP1, GALNT3, GCLM, GCN1, GLG1, GOT2, GPLD1, GPS2, GSPT1, GSR, GSS, GTF3C2, HARS1, HCCS, HEXB, HMGCR, HNRNPA0, HRAS, HSD17B10, HSPA4, HSPA5, HSPA9, HSPH1, IDI1, IGFBP2, INPP4B, IRAK1, ITGB1, ITGB5, ITPR3, JAK1, KIAA0232, KLC1, KPNA1, KPNA4, LIPA, LPGAT1, LRP8, LRPAP1, LYN, MALL, MAN2C1, MANF, MAP2K4, MAP7, MAPK9, MAPKAPK2, MCL1, MLLT11, MRPL58, MUC5AC, MYBL2, MYH9, MYL2, MYO18A, NAB2, NAPG, NCBP2, NDUFV2, NFKB2, NME1, NMT1, NPC1, NRF1, OGT, PDAP1, PDXK, PEA15, PHLDA1, PITPNB, PKN1, PNN, PPAT, PPIB, PPP1R8, PPP2R2A, PRDX2, PRKDC, PSMA1, PSMA3, PSMA5, PSMA6, PSMB1, PSMC1, PSMC3, PSMC5, PSMC6, PSMD1, PSMD11, PSMD14, PSMD4, PUF60, PWP1, QSOX1, RAB1A, RAB27A, RAB4A, RABGGTB, RBBP6, RND3, RPL35, RPS6KA3, RPS6KB1, S100A11, S100A13, SHB, SHC1, SLC25A13, SLC7A6, SMAD3, SMARCA4, SNRPA1, SNRPD3, SNRPF, SOX4, SQSTM1, SRM, SRSF4, SRSF9, SSR1, SSRP1, STIP1, TAF7, TAX1BP3, TCEA1, TEAD4, TFRC, TGFB2, TGFBI, TIAL1, TMED9, TOP1, TRIO, TRPV6, TUFM, U2AF2, UBE2D2, USP5, USP7, VCL, XRCC6, YARS1, ZFP36L1, ZNF3, ZYX

Column: pone.0001816.s002.xls-Terms_with_Genes_Akt_up-Title; pone.0001816.s001.xls-Akt_up_Majumder-Symbol; pone.0001816.s003.xls-Akt_up_Majumder-Symbol
Genes (736): ABCA3, ABCA7, ABCC1, ACE, ACLY, ACO2, ACOT13, ACOT9, ACTR2, ACTR3, ADA, ADAM10, ADGRG1, ADIG, ADORA2B, AEBP2, AGL, AK2, AKIRIN1, AKT1, AKTIP, ALDOA, ALDOC, ANAPC16, ANK3, ANKRD17, ANP32E, ANXA13, ANXA3, ANXA4, AP1G1, AP2A2, APBA3, APC2, APLP2, APOF, AR, ARG1, ARHGDIG, ARHGEF16, ARL6IP1, ARPC1B, ASB11, ASH2L, ASRGL1, ATF3, ATG5, ATL2, ATP1B1, ATP5IF1, ATP5MF, ATP5PB, ATP6AP1, ATP6AP2, ATP6V0B, ATP6V0C, ATP6V1A, ATP6V1F, ATP6V1G1, ATP9A, BACE2, BBX, BCAS2, BCL2L14, BEX3, BID, BNIP3, BNIP3L, BPGM, BPNT1, BRD3, BSDC1, BSG, BTD, BTG2, BTG3, BZW1, C1D, C3orf52, C9orf72, CAB39, CADM1, CALM1, CALM2, CAMK1, CANX, CAP1, CAPG, CAPZA1, CARD19, CASD1, CCM2, CCNG2, CD164, CD24, CD2AP, CD2BP2, CD3D, CD55, CD81, CD9, CDC34, CDC42, CDC42EP5, CDH1, CDKN2B, CEACAM1, CEL, CEMIP2, CETN2, CFL1, CHCHD10, CHKA, CHMP1B, CIAO2A, CIB1, CIB2, CIITA, CKAP4, CLCN3, CLDN3, CLDN7, CLIC1, CLMN, CLSTN1, CMAS, CMIP, CMPK1, CMTR1, CNN3, CNNM3, COMMD7, COMTD1, COPS6, COPS8, COQ7, CORO1C, COX5B, COX6A1, CRB3, CRLF3, CS, CSTB, CTNNA1, CTR9, CTSB, CTSD, CTSV, CTSZ, CTTN, CUL2, CXADR, CXCL16, CYB561, CYB5B, CYB5R3, CYCS, CYP1B1, CYRIB, CYSTM1, CYTIP, DACH2, DBI, DCTN3, DCUN1D5, DDA1, DDIT4, DDR1, DECR2, DEDD, DEGS1, DGAT2, DHCR24, DHCR7, DHX32, DNAJB1, DNAJB6, DNAJC10, DNAJC5, DNPEP, DPP4, DRAM2, DST, DUSP18, EDN1, EFHD2, EGLN3, EHD4, EHF, EHMT2, EIF2AK3, ELF3, EMP2, ENAH, ENO1, ENPP5, ENTPD5, ENTR1, EPB41L4B, EPCAM, EPSTI1, ERC1, ERGIC3, ERMP1, ERO1A, ESRRA, EXOC4, F11R, F2RL1, FABP5, FAM162A, FAM20B, FAM3B, FAM3C, FBXO6, FCAMR, FDFT1, FDPS, FER, FGFR1OP2, FLT1, FNBP1, FTL, FUCA1, FUNDC1, FZD6, G3BP1, G6PD, GABARAPL1, GAK, GALK2, GALNT10, GALNT7, GAPDH, GATAD2A, GBA1, GCH1, GDE1, GDPD1, GHITM, GIPC1, GIPC2, GLMP, GLO1, GMFB, GMPR, GNAI2, GNB1, GNB5, GNL1, GOLPH3, GOT1, GPD2, GPI, GRINA, GRN, GRTP1, GSDMC, GSS, GTF2E2, GTPBP2, GUK1, GUSB, H1-2, H2BC14, H3-4, H3C10, H4C8, HACD3, HCAR1, HCCS, HCK, HEBP2, HES6, HEXA, HIF3A, HIGD1A, HK1, HK2, HLA-G, HMGA2, HMGCS1, HNRNPA2B1, HNRNPAB, HNRNPU, HOXB9, HRAS, HSBP1, HSP90AA1, HTATIP2, ICMT, IDI1, IFIT1, IFIT2, ILRUN, INSIG2, ISOC1, ITFG1, ITM2B, JMJD6, JPT1, JUN, JUND, KCNE3, KCNK5, KCTD1, KCTD9, KDM1A, KIAA1191, KIF3B, KIF5B, KLF5, KLF6, KPNA3, KRAS, KRT19, KRT23, KRT32, KRT8, LAMC2, LAMP1, LAMP2, LAPTM4B, LARP7, LASP1, LCN8, LCP1, LDB3, LDHA, LDHC, LDLR, LGALS3BP, LGMN, LIMA1, LITAF, LOXL4, LPGAT1, LPIN2, LRRFIP1, LSR, LSS, LTBR, LY96, LYN, M6PR, MACROH2A1, MAL2, MAN2B2, MANSC1, MAP1LC3A, MAP2K1, MAP2K3, MAPKAPK2, MAPRE1, MBD1, MBOAT2, MCOLN1, ME1, MGARP, MGST3, MID2, MIF, MLF2, MLX, MPP3, MPZL2, MRPL49, MRPL54, MRPL9, MRPS7, MSMO1, MSR1, MTCH2, MTF1, MTPN, MVK, MVP, MYO18A, MYO1C, MYO5B, MYO5C, NAGLU, NAPA, NAXE, NBEAL2, NDUFA3, NDUFB7, NDUFC1, NECTIN2, NEK6, NEK7, NEU1, NEXN, NFE2L1, NFIL3, NFYA, NIBAN1, NIN, NIPAL2, NIPSNAP3B, NKAIN1, NPC2, NPEPPS, NR2F6, NRIP3, NSDHL, NT5C2, NUP50, NUTF2, OCIAD1, OCLN, OGA, OGDH, OPLAH, OSTF1, OTUB1, OXCT1, PACSIN2, PACSIN3, PADI1, PAFAH1B2, PAFAH1B3, PAK1, PALM2AKAP2, PAPOLA, PARM1, PARP12, PCSK7, PCYOX1, PDGFD, PDK3, PDLIM5, PDZK1, PEG10, PEX3, PFDN2, PFKFB3, PFKL, PFKP, PFN1, PGAM1, PGD, PGK1, PGM1, PHF23, PHLDA1, PIAS3, PIAS4, PIGR, PIK3C2A, PIP4K2C, PIPOX, PITPNA, PKM, PKP3, PLA2G12A, PLAGL1, PLAT, PLAUR, PLD3, PLEKHA3, PLEKHB2, PLEKHJ1, PLK2, PLRG1, PLS1, PLSCR1, PMPCA, POFUT1, POLE3, POLR3C, POMP, PON2, PON3, POR, PPM1B, PPP1CB, PPP1R1B, PPP1R2, PPP2R1A, PPP2R5C, PPP6C, PRCP, PRDX2, PRDX5, PRELID1, PREP, PRKCA, PRKCH, PRLR, PRMT2, PRPF39, PRPS1, PSCA, PSMB7, PSMD11, PSMD7, PSMD8, PSMD9, PSME3, PTDSS2, PTGES, PTGES3, PTGR1, PTP4A1, PTPN14, PTPRJ, PTPRK, PUM1, PYGL, QNG1, QPCT, RAB10, RAB11A, RAB14, RAB24, RAB28, RAB3IP, RAC1, RAD23B, RALA, RANBP9, RANGAP1, RAP1B, RASSF1, RASSF5, REEP3, RFK, RGS2, RHOB, RHOU, RHPN2, RIPK3, RMDN3, RNASET2, RND2, RNF115, RNF126, RNF20, RNF6, ROPN1L, RPE, RRAS2, RRM2, RRP1, RTN3, RTN4, S100A10, S100A11, S100A14, SAA1, SAA4, SAT1, SC5D, SCARB2, SDC1, SDC4, SEC14L2, SEC23A, SEC63, SECTM1, SELENOW, SERINC3, SFTPA1, SFTPD, SGPL1, SH3BGRL2, SHISA5, SHKBP1, SHOC2, SIX1, SIX3, SLC10A2, SLC25A30, SLC25A39, SLC25A5, SLC27A4, SLC28A3, SLC2A1, SLC31A2, SLC35F5, SLC39A8, SLC40A1, SLC41A3, SLC44A3, SLC44A4, SLC45A3, SLC60A1, SLC67A1, SLC6A14, SLC6A6, SLC6A8, SLC9D1, SLK, SLU7, SMARCE1, SMS, SNAP47, SNRNP70, SNX10, SNX4, SOAT1, SOCS5, SORT1, SPG7, SPHK1, SPINK1, SPINT1, SPINT2, SPPL2A, SPRR1A, SPRR2A, SPTLC2, SQOR, SRC, SRPK2, SRSF10, SRSF9, SSR4, ST14, STARD3NL, STAT2, STK11, STK17B, STRN, STX7, SUCO, SURF4, SYT8, TACSTD2, TAF13, TAGLN2, TALDO1, TANC1, TAP2, TAPBP, TAX1BP3, TCEAL8, TCIRG1, TCN2, TECR, TFRC, TGFA, TGFBR2, TGOLN2, THOP1, TIMM13, TIMP2, TJP2, TJP3, TKT, TLCD4, TLE4, TLE5, TM2D1, TM2D3, TM9SF4, TMBIM4, TMCC3, TMED2, TMEM183A, TMEM242, TMEM33, TMEM40, TMEM45A, TMEM63B, TMPRSS2, TMPRSS4, TMX2, TNFRSF12A, TNFRSF21, TNPO3, TOB1, TOLLIP, TOMM40, TOR3A, TP53RK, TPBG, TPI1, TPM3, TPRN, TRIM8, TRIP12, TSLIG1, TSPAN1, TSPAN13, TSPAN33, TSPAN8, TTLL3, TUBB2A, TUBB4B, TUFT1, TUSC3, TXNIP, TXNRD1, UAP1L1, UBA3, UBALD1, UBE2D2, UBE2F, UBE2M, UBE2R2, UBQLN1, UCP2, UGP2, UTP6, VAMP5, VAMP8, VAT1, VEGFA, VGLL4, VILL, VOPP1, WASHC4, WDR1, WDR26, WFDC2, WSB2, WWC1, XPO1, XPR1, YARS1, YBX1, YTHDF3, YWHAB, YWHAG, YWHAH, YWHAQ, YWHAZ, ZDHHC14, ZFAND6, ZFP36L1, ZNF135, ZNF207, ZSWIM1, ZYX

Column: pone.0001816.s001.xls-androgen_down_Deprimo-Symbol
Caption: The unique named genes involved in each of these signatures are listed in Supplementary **Data File S1**  Lists of unique named genes in each of the oncogenic pathway signatures of Table 2 (2.53 MB XLS)  Click here for additional data file
Genes (23): ADORA2B, ARHGEF6, ATG16L2, CD200, CENPQ, CTBP1, ELF3, HOXA1, INTS13, LPCAT4, MAN1A1, MAPRE2, NAB1, NEFL, OTUD3, PDGFA, PELI2, PYGL, SAMM50, SERPINH1, SLC44A1, ST3GAL5, ZNF703
